Paper: PMC11950690
Gene lists read by software from the paper's tables and supplementary files (Rummagene). Names were converted to human gene symbols, whatever the organism studied; row order is not kept.

Column: CTM2-15-e70285-s001.pdf-3-Gene_Name
Genes (19): ADAM9, BORA, CDH1, CDH2, COL12A1, COL4A1, COL5A2, CTNNB1, ITGA5, LAMA1, MMP10, MMP13, RHOJ, SMAD3, SNAI1, SNAI2, SRF, TBP, ZEB1
